Paper: PMC9606711
Source: Rummagene, which extracts columns of genes from supplementary tables. Genes are given as human symbols even where the study used another organism, and not in the table's order.

Column: fsurg-09-1015263.nxml--Gene
Caption: retained their prognostic significance and may thus impact the prognosis of LUAD (Figures 2C,D). **Table 2**  Thirteen prognostic genes generated from the LASSO Cox regressionABCC2CCR2CERS4CMAHPDENND1CECT2FKBP4GJB3GNG7KRT6APCDH7PLK1VEGFC
Genes (12): VEGFC, DENND1C, CCR2, CERS4, ABCC2, GNG7, GJB3, FKBP4, PLK1, ECT2, PCDH7, KRT6A
